Source: Rummagene, which extracts columns of genes from supplementary tables. Genes are given as human symbols even where the study used another organism, and not in the table's order.

Genes (6): CEBPA GATA2 MPL RUNX1 SBDS SRP72
Column: v1.xml-Table_3-Known_Genes_Inheritance

Paper: PMC4323616
